Paper: PMC9986671 (part 50 of 57)
Source: Rummagene, which extracts columns of genes from supplementary tables. Genes are given as human symbols even where the study used another organism, and not in the table's order.

Column: 41598_2023_30892_MOESM3_ESM.xlsx-GSE48350-Unnamed_1249
Caption: infection (Fig. 1a and Supplementary 1). Pathway Analysis of upregulated genes showed AGE-RAGE and p5**3**  Supplementary Information 3
Genes (7): AGBL5 GLG1 KBTBD4 LDLR NRBP1 PSMA1 TMEM127

Column: 41598_2023_30892_MOESM3_ESM.xlsx-GSE48350-Unnamed_1250
Caption: infection (Fig. 1a and Supplementary 1). Pathway Analysis of upregulated genes showed AGE-RAGE and p5**3**  Supplementary Information 3
Genes (7): DPP9 KBTBD6 RAB30 SKA2 TRMT5 TUBB4B ZNF239

Column: 41598_2023_30892_MOESM3_ESM.xlsx-GSE48350-Unnamed_1251
Caption: infection (Fig. 1a and Supplementary 1). Pathway Analysis of upregulated genes showed AGE-RAGE and p5**3**  Supplementary Information 3
Genes (7): ILF3 KANK1 KBTBD2 LAMTOR2 PRDX3 PRXL2A TMEM128

Column: 41598_2023_30892_MOESM3_ESM.xlsx-GSE48350-Unnamed_1252
Caption: infection (Fig. 1a and Supplementary 1). Pathway Analysis of upregulated genes showed AGE-RAGE and p5**3**  Supplementary Information 3
Genes (7): ATP6V1H KAT6B KDM1A KIAA0319L NUCB1 ZNF518B ZNF576

Column: 41598_2023_30892_MOESM3_ESM.xlsx-GSE48350-Unnamed_1253
Caption: infection (Fig. 1a and Supplementary 1). Pathway Analysis of upregulated genes showed AGE-RAGE and p5**3**  Supplementary Information 3
Genes (7): CEP41 CWC27 KAT6A MRPL57 PUS10 RREB1 SUDS3

Column: 41598_2023_30892_MOESM3_ESM.xlsx-GSE48350-Unnamed_1254
Caption: infection (Fig. 1a and Supplementary 1). Pathway Analysis of upregulated genes showed AGE-RAGE and p5**3**  Supplementary Information 3
Genes (5): ATP6V1D NUCB2 TATDN1 TMEM70 ZNF143

Column: 41598_2023_30892_MOESM3_ESM.xlsx-GSE48350-Unnamed_1255
Caption: infection (Fig. 1a and Supplementary 1). Pathway Analysis of upregulated genes showed AGE-RAGE and p5**3**  Supplementary Information 3
Genes (7): CLSTN3 FAM162A PET117 RDX SNRNP27 ZC3H15 ZNF331

Column: 41598_2023_30892_MOESM3_ESM.xlsx-GSE48350-Unnamed_1256
Caption: infection (Fig. 1a and Supplementary 1). Pathway Analysis of upregulated genes showed AGE-RAGE and p5**3**  Supplementary Information 3
Genes (7): AAGAB GGA2 HCFC1R1 MARK2 OXNAD1 PRRC2C YEATS4

Column: 41598_2023_30892_MOESM3_ESM.xlsx-GSE48350-Unnamed_1257
Caption: infection (Fig. 1a and Supplementary 1). Pathway Analysis of upregulated genes showed AGE-RAGE and p5**3**  Supplementary Information 3
Genes (7): ACBD5 BRAF BZW1 C1RL PHIP TMEM65 TXNL4B

Column: 41598_2023_30892_MOESM3_ESM.xlsx-GSE48350-Unnamed_1258
Caption: infection (Fig. 1a and Supplementary 1). Pathway Analysis of upregulated genes showed AGE-RAGE and p5**3**  Supplementary Information 3
Genes (7): BEST1 DNAJC14 GPN1 RAB3A SNRPE TMEM68 TRAPPC12

Column: 41598_2023_30892_MOESM3_ESM.xlsx-GSE48350-Unnamed_1259
Caption: infection (Fig. 1a and Supplementary 1). Pathway Analysis of upregulated genes showed AGE-RAGE and p5**3**  Supplementary Information 3
Genes (7): ABHD11 CDC14A MEF2D NMRAL1 PRORP TCTA TMEM38A

Column: 41598_2023_30892_MOESM3_ESM.xlsx-GSE48350-Unnamed_1260
Caption: infection (Fig. 1a and Supplementary 1). Pathway Analysis of upregulated genes showed AGE-RAGE and p5**3**  Supplementary Information 3
Genes (6): CHP1 FAM216A NKTR NR4A2 SREK1 TUFM

Column: 41598_2023_30892_MOESM3_ESM.xlsx-GSE48350-Unnamed_1261
Caption: infection (Fig. 1a and Supplementary 1). Pathway Analysis of upregulated genes showed AGE-RAGE and p5**3**  Supplementary Information 3
Genes (7): CDC14B CYLD MAN2B2 NBN PRPF4 SNRPC TRMT10C

Column: 41598_2023_30892_MOESM3_ESM.xlsx-GSE48350-Unnamed_1262
Caption: infection (Fig. 1a and Supplementary 1). Pathway Analysis of upregulated genes showed AGE-RAGE and p5**3**  Supplementary Information 3
Genes (6): FHIP1B PRPF6 SNRPB TM7SF2 USP9X ZNF565

Column: 41598_2023_30892_MOESM3_ESM.xlsx-GSE48350-Unnamed_1263
Caption: infection (Fig. 1a and Supplementary 1). Pathway Analysis of upregulated genes showed AGE-RAGE and p5**3**  Supplementary Information 3
Genes (7): ABCD4 CHMP4B KATNIP LRRC27 PLPBP PNISR PPP5C

Column: 41598_2023_30892_MOESM3_ESM.xlsx-GSE48350-Unnamed_1264
Caption: infection (Fig. 1a and Supplementary 1). Pathway Analysis of upregulated genes showed AGE-RAGE and p5**3**  Supplementary Information 3
Genes (7): CCDC14 CDK10 CHMP4A LRRC20 MPC2 RNF44 SCYL3

Column: 41598_2023_30892_MOESM3_ESM.xlsx-GSE48350-Unnamed_1265
Caption: infection (Fig. 1a and Supplementary 1). Pathway Analysis of upregulated genes showed AGE-RAGE and p5**3**  Supplementary Information 3
Genes (7): ANKRD49 DOCK4 IDI1 LETM1 PHKB RAD17 ZNF326

Column: 41598_2023_30892_MOESM3_ESM.xlsx-GSE48350-Unnamed_1266
Caption: infection (Fig. 1a and Supplementary 1). Pathway Analysis of upregulated genes showed AGE-RAGE and p5**3**  Supplementary Information 3
Genes (7): CLCC1 HBP1 PSMC4 RPS19BP1 SEMA6A TMEM101 TRAPPC9

Column: 41598_2023_30892_MOESM3_ESM.xlsx-GSE48350-Unnamed_1267
Caption: infection (Fig. 1a and Supplementary 1). Pathway Analysis of upregulated genes showed AGE-RAGE and p5**3**  Supplementary Information 3
Genes (6): CPEB4 CYB561A3 FABP6 GMPPA REEP5 RPRD1A

Column: 41598_2023_30892_MOESM3_ESM.xlsx-GSE48350-Unnamed_1268
Caption: infection (Fig. 1a and Supplementary 1). Pathway Analysis of upregulated genes showed AGE-RAGE and p5**3**  Supplementary Information 3
Genes (6): BPTF ELL GOPC HMGN2 JAGN1 P4HA1

Column: 41598_2023_30892_MOESM3_ESM.xlsx-GSE48350-Unnamed_1269
Caption: infection (Fig. 1a and Supplementary 1). Pathway Analysis of upregulated genes showed AGE-RAGE and p5**3**  Supplementary Information 3
Genes (7): RHBDD3 RSL24D1 SLC39A3 SPEF1 STIM2 USP42 ZBTB24

Column: 41598_2023_30892_MOESM3_ESM.xlsx-GSE48350-Unnamed_1270
Caption: infection (Fig. 1a and Supplementary 1). Pathway Analysis of upregulated genes showed AGE-RAGE and p5**3**  Supplementary Information 3
Genes (7): CLTC NUCLEOLIN PLEKHM3 RHBDD2 SH3GLB2 TLE4 TRNAU1AP

Column: 41598_2023_30892_MOESM3_ESM.xlsx-GSE48350-Unnamed_1271
Caption: infection (Fig. 1a and Supplementary 1). Pathway Analysis of upregulated genes showed AGE-RAGE and p5**3**  Supplementary Information 3
Genes (7): ADO AGTPBP1 CHMP6 ERP29 PI4KA RARS2 WDR4

Column: 41598_2023_30892_MOESM3_ESM.xlsx-GSE48350-Unnamed_1272
Caption: infection (Fig. 1a and Supplementary 1). Pathway Analysis of upregulated genes showed AGE-RAGE and p5**3**  Supplementary Information 3
Genes (7): ANAPC7 AP1G1 BMPR1A CSNK1G3 ERH MCPH1 PFAS

Column: 41598_2023_30892_MOESM3_ESM.xlsx-GSE48350-Unnamed_1273
Caption: infection (Fig. 1a and Supplementary 1). Pathway Analysis of upregulated genes showed AGE-RAGE and p5**3**  Supplementary Information 3
Genes (7): CHMP5 IDH3B ING5 KDM5A UBALD1 VRK1 ZNF555

Column: 41598_2023_30892_MOESM3_ESM.xlsx-GSE48350-Unnamed_1274
Caption: infection (Fig. 1a and Supplementary 1). Pathway Analysis of upregulated genes showed AGE-RAGE and p5**3**  Supplementary Information 3
Genes (7): DSTYK EIF2B1 KDM5B MAD1L1 PIP4P1 VRK3 ZBTB33

Column: 41598_2023_30892_MOESM3_ESM.xlsx-GSE48350-Unnamed_1275
Caption: infection (Fig. 1a and Supplementary 1). Pathway Analysis of upregulated genes showed AGE-RAGE and p5**3**  Supplementary Information 3
Genes (5): FRMD8 IDH3A SOWAHC THNSL1 ZNF197

Column: 41598_2023_30892_MOESM3_ESM.xlsx-GSE48350-Unnamed_1276
Caption: infection (Fig. 1a and Supplementary 1). Pathway Analysis of upregulated genes showed AGE-RAGE and p5**3**  Supplementary Information 3
Genes (7): ATP5MC2 CUL7 ENSA ILF2 MRTO4 POLDIP2 RFC2

Column: 41598_2023_30892_MOESM3_ESM.xlsx-GSE48350-Unnamed_1277
Caption: infection (Fig. 1a and Supplementary 1). Pathway Analysis of upregulated genes showed AGE-RAGE and p5**3**  Supplementary Information 3
Genes (7): ANAPC5 AP3S1 CUL5 FAM219B NRBP1 TM2D1 YBX3

Column: 41598_2023_30892_MOESM3_ESM.xlsx-GSE48350-Unnamed_1278
Caption: infection (Fig. 1a and Supplementary 1). Pathway Analysis of upregulated genes showed AGE-RAGE and p5**3**  Supplementary Information 3
Genes (7): ATP5MC1 BPGM ITPR1 RAB30 SQSTM1 USP11 XXYLT1

Column: 41598_2023_30892_MOESM3_ESM.xlsx-GSE48350-Unnamed_1279
Caption: infection (Fig. 1a and Supplementary 1). Pathway Analysis of upregulated genes showed AGE-RAGE and p5**3**  Supplementary Information 3
Genes (7): GMPR2 HS2ST1 ILF3 LRRC58 PKM TARS1 ZC3H10

Column: 41598_2023_30892_MOESM3_ESM.xlsx-GSE48350-Unnamed_1280
Caption: infection (Fig. 1a and Supplementary 1). Pathway Analysis of upregulated genes showed AGE-RAGE and p5**3**  Supplementary Information 3
Genes (7): FLCN KAT6B KLC1 LRRC59 POLR1A POMP SSR4

Column: 41598_2023_30892_MOESM3_ESM.xlsx-GSE48350-Unnamed_1281
Caption: infection (Fig. 1a and Supplementary 1). Pathway Analysis of upregulated genes showed AGE-RAGE and p5**3**  Supplementary Information 3
Genes (7): DMWD HMBOX1 POLR1C SPRED1 TCF12 TM2D3 UBFD1

Column: 41598_2023_30892_MOESM3_ESM.xlsx-GSE48350-Unnamed_1282
Caption: infection (Fig. 1a and Supplementary 1). Pathway Analysis of upregulated genes showed AGE-RAGE and p5**3**  Supplementary Information 3
Genes (6): NACC1 PGP POLR1D PPP2R5E THEM4 TOB1

Column: 41598_2023_30892_MOESM3_ESM.xlsx-GSE48350-Unnamed_1283
Caption: infection (Fig. 1a and Supplementary 1). Pathway Analysis of upregulated genes showed AGE-RAGE and p5**3**  Supplementary Information 3
Genes (7): CCDC43 IWS1 LSG1 SIX5 SLC15A4 STAMBP THEM6

Column: 41598_2023_30892_MOESM3_ESM.xlsx-GSE48350-Unnamed_1284
Caption: infection (Fig. 1a and Supplementary 1). Pathway Analysis of upregulated genes showed AGE-RAGE and p5**3**  Supplementary Information 3
Genes (6): ASNS EIPR1 SLC38A2 SNAPC3 SNRPF TFPT

Column: 41598_2023_30892_MOESM3_ESM.xlsx-GSE48350-Unnamed_1285
Caption: infection (Fig. 1a and Supplementary 1). Pathway Analysis of upregulated genes showed AGE-RAGE and p5**3**  Supplementary Information 3
Genes (6): ARPC4-TTLL3 B3GALT6 LSM3 RNF169 SNAPC4 TCTA

Column: 41598_2023_30892_MOESM3_ESM.xlsx-GSE48350-Unnamed_1286
Caption: infection (Fig. 1a and Supplementary 1). Pathway Analysis of upregulated genes showed AGE-RAGE and p5**3**  Supplementary Information 3
Genes (7): CCDC90B GON4L H2AX HAUS8 IGBP1 LY75-CD302 SNRNP25

Column: 41598_2023_30892_MOESM3_ESM.xlsx-GSE48350-Unnamed_1287
Caption: infection (Fig. 1a and Supplementary 1). Pathway Analysis of upregulated genes showed AGE-RAGE and p5**3**  Supplementary Information 3
Genes (7): BAD H2AZ2 POLR2B QKI RNF185 SF3B4 SNRPC

Column: 41598_2023_30892_MOESM3_ESM.xlsx-GSE48350-Unnamed_1288
Caption: infection (Fig. 1a and Supplementary 1). Pathway Analysis of upregulated genes showed AGE-RAGE and p5**3**  Supplementary Information 3
Genes (7): ATP5PB B3GAT3 CSNK1G1 EIF4G2 GGCT POLR2C ZNF594

Column: 41598_2023_30892_MOESM3_ESM.xlsx-GSE48350-Unnamed_1289
Caption: infection (Fig. 1a and Supplementary 1). Pathway Analysis of upregulated genes showed AGE-RAGE and p5**3**  Supplementary Information 3
Genes (7): BRSK2 DTNBP1 RAB28 RNF187 SF3B2 TMEM17 TRAPPC6B

Column: 41598_2023_30892_MOESM3_ESM.xlsx-GSE48350-Unnamed_1290
Caption: infection (Fig. 1a and Supplementary 1). Pathway Analysis of upregulated genes showed AGE-RAGE and p5**3**  Supplementary Information 3
Genes (7): ADSS2 ARID3B DUSP16 RAB5C RFT1 RGCC SF3B3

Column: 41598_2023_30892_MOESM3_ESM.xlsx-GSE48350-Unnamed_1291
Caption: infection (Fig. 1a and Supplementary 1). Pathway Analysis of upregulated genes showed AGE-RAGE and p5**3**  Supplementary Information 3
Genes (7): CCDC25 GDAP1 GNL3L PAGR1 PFDN4 POLR2L ZNF592

Column: 41598_2023_30892_MOESM3_ESM.xlsx-GSE48350-Unnamed_1292
Caption: infection (Fig. 1a and Supplementary 1). Pathway Analysis of upregulated genes showed AGE-RAGE and p5**3**  Supplementary Information 3
Genes (7): FKTN PHB1 PIKFYVE PIN4 PPP6C TM9SF4 VAC14

Column: 41598_2023_30892_MOESM3_ESM.xlsx-GSE48350-Unnamed_1293
Caption: infection (Fig. 1a and Supplementary 1). Pathway Analysis of upregulated genes showed AGE-RAGE and p5**3**  Supplementary Information 3
Genes (7): FAABTP KATNIP LMAN1 PPIL1 SART1 SELENOW SSBP1

Column: 41598_2023_30892_MOESM3_ESM.xlsx-GSE48350-Unnamed_1294
Caption: infection (Fig. 1a and Supplementary 1). Pathway Analysis of upregulated genes showed AGE-RAGE and p5**3**  Supplementary Information 3
Genes (7): KRR1 METTL14 NFE2L2 SRGAP1 SRP72 THBS3 ZPR1

Column: 41598_2023_30892_MOESM3_ESM.xlsx-GSE48350-Unnamed_1295
Caption: infection (Fig. 1a and Supplementary 1). Pathway Analysis of upregulated genes showed AGE-RAGE and p5**3**  Supplementary Information 3
Genes (6): EFCAB13 FBXL17 GET3 LEPROTL1 OPA1 TRAPPC1

Column: 41598_2023_30892_MOESM3_ESM.xlsx-GSE48350-Unnamed_1296
Caption: infection (Fig. 1a and Supplementary 1). Pathway Analysis of upregulated genes showed AGE-RAGE and p5**3**  Supplementary Information 3
Genes (6): CCDC14 CHN1 FBXL18 FUNDC2 MAPK6 SIN3A

Column: 41598_2023_30892_MOESM3_ESM.xlsx-GSE48350-Unnamed_1297
Caption: infection (Fig. 1a and Supplementary 1). Pathway Analysis of upregulated genes showed AGE-RAGE and p5**3**  Supplementary Information 3
Genes (6): M6PR NADK2 OPA3 RAB10 RPL15 ZFTRAF1

Column: 41598_2023_30892_MOESM3_ESM.xlsx-GSE48350-Unnamed_1298
Caption: infection (Fig. 1a and Supplementary 1). Pathway Analysis of upregulated genes showed AGE-RAGE and p5**3**  Supplementary Information 3
Genes (6): ANXA2R BRD8 DIS3L2 LRFN4 SNRNP40 ZNF527

Column: 41598_2023_30892_MOESM3_ESM.xlsx-GSE48350-Unnamed_1299
Caption: infection (Fig. 1a and Supplementary 1). Pathway Analysis of upregulated genes showed AGE-RAGE and p5**3**  Supplementary Information 3
Genes (5): JPT1 REEP6 RPL18 SIGMAR1 VAPA

Column: 41598_2023_30892_MOESM3_ESM.xlsx-GSE48350-Unnamed_1300
Caption: infection (Fig. 1a and Supplementary 1). Pathway Analysis of upregulated genes showed AGE-RAGE and p5**3**  Supplementary Information 3
Genes (6): CNIH4 GPR155 PARD3B RAB14 TDRKH TRAF7

Column: 41598_2023_30892_MOESM3_ESM.xlsx-GSE48350-Unnamed_1301
Caption: infection (Fig. 1a and Supplementary 1). Pathway Analysis of upregulated genes showed AGE-RAGE and p5**3**  Supplementary Information 3
Genes (6): NT5C3A PGAP2 POLR3C SF3B1 SMDT1 WDR3

Column: 41598_2023_30892_MOESM3_ESM.xlsx-GSE48350-Unnamed_1302
Caption: infection (Fig. 1a and Supplementary 1). Pathway Analysis of upregulated genes showed AGE-RAGE and p5**3**  Supplementary Information 3
Genes (6): DALRD3 POLR3D SLC25A5 WDR4 ZNF292 ZNF586

Column: 41598_2023_30892_MOESM3_ESM.xlsx-GSE48350-Unnamed_1303
Caption: infection (Fig. 1a and Supplementary 1). Pathway Analysis of upregulated genes showed AGE-RAGE and p5**3**  Supplementary Information 3
Genes (5): RAB18 SARS2 SF3A3 SLC25A4 WDR6

Column: 41598_2023_30892_MOESM3_ESM.xlsx-GSE48350-Unnamed_1304
Caption: infection (Fig. 1a and Supplementary 1). Pathway Analysis of upregulated genes showed AGE-RAGE and p5**3**  Supplementary Information 3
Genes (6): PSMD9 RPL37A SEC22C SNRNP48 WDR7 ZNF582

Column: 41598_2023_30892_MOESM3_ESM.xlsx-GSE48350-Unnamed_1305
Caption: infection (Fig. 1a and Supplementary 1). Pathway Analysis of upregulated genes showed AGE-RAGE and p5**3**  Supplementary Information 3
Genes (6): EIF4E2 IDH3A ISCA1 PSMD2 SF3A1 ZBTB47

Column: 41598_2023_30892_MOESM3_ESM.xlsx-GSE48350-Unnamed_1306
Caption: infection (Fig. 1a and Supplementary 1). Pathway Analysis of upregulated genes showed AGE-RAGE and p5**3**  Supplementary Information 3
Genes (5): CCDC51 GTF2A1 MEF2A PPM1L PPP2R2A

Column: 41598_2023_30892_MOESM3_ESM.xlsx-GSE48350-Unnamed_1307
Caption: infection (Fig. 1a and Supplementary 1). Pathway Analysis of upregulated genes showed AGE-RAGE and p5**3**  Supplementary Information 3
Genes (5): CARD8 NDUFB2 PLEKHG2 PPP2R1A WBP2

Column: 41598_2023_30892_MOESM3_ESM.xlsx-GSE48350-Unnamed_1308
Caption: infection (Fig. 1a and Supplementary 1). Pathway Analysis of upregulated genes showed AGE-RAGE and p5**3**  Supplementary Information 3
Genes (6): DENR GTF2H1 HMGCS1 PRCP PSME3 RPE

Column: 41598_2023_30892_MOESM3_ESM.xlsx-GSE48350-Unnamed_1309
Caption: infection (Fig. 1a and Supplementary 1). Pathway Analysis of upregulated genes showed AGE-RAGE and p5**3**  Supplementary Information 3
Genes (6): BPGM KAT7 PPM1D RNF38 SRP68 UQCRC2

Column: 41598_2023_30892_MOESM3_ESM.xlsx-GSE48350-Unnamed_1310
Caption: infection (Fig. 1a and Supplementary 1). Pathway Analysis of upregulated genes showed AGE-RAGE and p5**3**  Supplementary Information 3
Genes (6): GTF2H3 PKM PPM1E SEPHS2 WBP4 ZNF277

Column: 41598_2023_30892_MOESM3_ESM.xlsx-GSE48350-Unnamed_1311
Caption: infection (Fig. 1a and Supplementary 1). Pathway Analysis of upregulated genes showed AGE-RAGE and p5**3**  Supplementary Information 3
Genes (6): LRPPRC PPM1G RPL36A SIL1 TFDP2 ZNF276

Column: 41598_2023_30892_MOESM3_ESM.xlsx-GSE48350-Unnamed_1312
Caption: infection (Fig. 1a and Supplementary 1). Pathway Analysis of upregulated genes showed AGE-RAGE and p5**3**  Supplementary Information 3
Genes (5): DCAF16 DMAC2 FIG4 POLR1A TP53INP1

Column: 41598_2023_30892_MOESM3_ESM.xlsx-GSE48350-Unnamed_1313
Caption: infection (Fig. 1a and Supplementary 1). Pathway Analysis of upregulated genes showed AGE-RAGE and p5**3**  Supplementary Information 3
Genes (6): ESCO1 FZR1 LRRC8B MORN4 MRPL16 POLR1B

Column: 41598_2023_30892_MOESM3_ESM.xlsx-GSE48350-Unnamed_1314
Caption: infection (Fig. 1a and Supplementary 1). Pathway Analysis of upregulated genes showed AGE-RAGE and p5**3**  Supplementary Information 3
Genes (6): ATP9B MYNN POLR1D RBBP4 RLIM UHMK1

Column: 41598_2023_30892_MOESM3_ESM.xlsx-GSE48350-Unnamed_1315
Caption: infection (Fig. 1a and Supplementary 1). Pathway Analysis of upregulated genes showed AGE-RAGE and p5**3**  Supplementary Information 3
Genes (6): ANKRD39 ERAP1 MRPL17 POLR1E POR PUF60

Column: 41598_2023_30892_MOESM3_ESM.xlsx-GSE48350-Unnamed_1316
Caption: infection (Fig. 1a and Supplementary 1). Pathway Analysis of upregulated genes showed AGE-RAGE and p5**3**  Supplementary Information 3
Genes (6): BLTP3B COPS7B DCUN1D5 MBOAT2 RAB1A UGGT2

Column: 41598_2023_30892_MOESM3_ESM.xlsx-GSE48350-Unnamed_1317
Caption: infection (Fig. 1a and Supplementary 1). Pathway Analysis of upregulated genes showed AGE-RAGE and p5**3**  Supplementary Information 3
Genes (6): CLSTN1 DCAF13 MRPL12 MYL12B PLEKHH2 PTPN2

Column: 41598_2023_30892_MOESM3_ESM.xlsx-GSE48350-Unnamed_1318
Caption: infection (Fig. 1a and Supplementary 1). Pathway Analysis of upregulated genes showed AGE-RAGE and p5**3**  Supplementary Information 3
Genes (6): ADRM1 CCNJ MRPL13 NUFIP1 RNF19B TRPM7

Column: 41598_2023_30892_MOESM3_ESM.xlsx-GSE48350-Unnamed_1319
Caption: infection (Fig. 1a and Supplementary 1). Pathway Analysis of upregulated genes showed AGE-RAGE and p5**3**  Supplementary Information 3
Genes (5): ABHD12 CCNF EIPR1 RPL35A ZRANB2

Column: 41598_2023_30892_MOESM3_ESM.xlsx-GSE48350-Unnamed_1320
Caption: infection (Fig. 1a and Supplementary 1). Pathway Analysis of upregulated genes showed AGE-RAGE and p5**3**  Supplementary Information 3
Genes (5): MAEA MRPL21 MSTO1 PNRC1 THUMPD3

Column: 41598_2023_30892_MOESM3_ESM.xlsx-GSE48350-Unnamed_1321
Caption: infection (Fig. 1a and Supplementary 1). Pathway Analysis of upregulated genes showed AGE-RAGE and p5**3**  Supplementary Information 3
Genes (6): CCAR1 CUL4A EIF1 POLR2G RNPS1 ZNF565

Column: 41598_2023_30892_MOESM3_ESM.xlsx-GSE48350-Unnamed_1322
Caption: infection (Fig. 1a and Supplementary 1). Pathway Analysis of upregulated genes showed AGE-RAGE and p5**3**  Supplementary Information 3
Genes (6): EIF5 POLR2I RAD52 SLC44A1 TMPO ZNF562

Column: 41598_2023_30892_MOESM3_ESM.xlsx-GSE48350-Unnamed_1323
Caption: infection (Fig. 1a and Supplementary 1). Pathway Analysis of upregulated genes showed AGE-RAGE and p5**3**  Supplementary Information 3
Genes (6): CITED2 FAM135A MARCKS PNISR POLR2K SEC63

Column: 41598_2023_30892_MOESM3_ESM.xlsx-GSE48350-Unnamed_1324
Caption: infection (Fig. 1a and Supplementary 1). Pathway Analysis of upregulated genes showed AGE-RAGE and p5**3**  Supplementary Information 3
Genes (6): GFM2 PPIL1 PPP1R3F RAD51 RNF44 TDP1

Column: 41598_2023_30892_MOESM3_ESM.xlsx-GSE48350-Unnamed_1325
Caption: infection (Fig. 1a and Supplementary 1). Pathway Analysis of upregulated genes showed AGE-RAGE and p5**3**  Supplementary Information 3
Genes (6): CYB561A3 ESF1 PPP1R3B PSMG1 RNGTT SRA1

Column: 41598_2023_30892_MOESM3_ESM.xlsx-GSE48350-Unnamed_1326
Caption: infection (Fig. 1a and Supplementary 1). Pathway Analysis of upregulated genes showed AGE-RAGE and p5**3**  Supplementary Information 3
Genes (5): IDH3G MRPL36 PPP1R3E TRMT61B XPO1

Column: 41598_2023_30892_MOESM3_ESM.xlsx-GSE48350-Unnamed_1327
Caption: infection (Fig. 1a and Supplementary 1). Pathway Analysis of upregulated genes showed AGE-RAGE and p5**3**  Supplementary Information 3
Genes (6): CHMP1B KRR1 METAP2 RNF40 SPATA13 TMEM53

Column: 41598_2023_30892_MOESM3_ESM.xlsx-GSE48350-Unnamed_1328
Caption: infection (Fig. 1a and Supplementary 1). Pathway Analysis of upregulated genes showed AGE-RAGE and p5**3**  Supplementary Information 3
Genes (6): ARL6IP1 CD2BP2 MRPL42 NCKAP5L TEX9 XPO5

Column: 41598_2023_30892_MOESM3_ESM.xlsx-GSE48350-Unnamed_1329
Caption: infection (Fig. 1a and Supplementary 1). Pathway Analysis of upregulated genes showed AGE-RAGE and p5**3**  Supplementary Information 3
Genes (5): CEP152 DMAC2L LMBR1 NUCLEOLIN TOP3A

Column: 41598_2023_30892_MOESM3_ESM.xlsx-GSE48350-Unnamed_1330
Caption: infection (Fig. 1a and Supplementary 1). Pathway Analysis of upregulated genes showed AGE-RAGE and p5**3**  Supplementary Information 3
Genes (6): ATP5MK ERP29 FBXL17 MRPL40 TGOLN2 UBAP2L

Column: 41598_2023_30892_MOESM3_ESM.xlsx-GSE48350-Unnamed_1331
Caption: infection (Fig. 1a and Supplementary 1). Pathway Analysis of upregulated genes showed AGE-RAGE and p5**3**  Supplementary Information 3
Genes (5): ATP5F1E NKRF PPRC1 RAB10 TRMT44

Column: 41598_2023_30892_MOESM3_ESM.xlsx-GSE48350-Unnamed_1332
Caption: infection (Fig. 1a and Supplementary 1). Pathway Analysis of upregulated genes showed AGE-RAGE and p5**3**  Supplementary Information 3
Genes (6): AGFG2 ERH ITFG1 OFD1 SNRNP40 SURF6

Column: 41598_2023_30892_MOESM3_ESM.xlsx-GSE48350-Unnamed_1333
Caption: infection (Fig. 1a and Supplementary 1). Pathway Analysis of upregulated genes showed AGE-RAGE and p5**3**  Supplementary Information 3
Genes (6): ARL6IP6 DFFA GLYR1 HNRNPH1 POLR3A TSPAN5

Column: 41598_2023_30892_MOESM3_ESM.xlsx-GSE48350-Unnamed_1334
Caption: infection (Fig. 1a and Supplementary 1). Pathway Analysis of upregulated genes showed AGE-RAGE and p5**3**  Supplementary Information 3
Genes (6): ABT1 CTSA HNRNPH3 MRPL49 VAPA ZNF551

Column: 41598_2023_30892_MOESM3_ESM.xlsx-GSE48350-Unnamed_1335
Caption: infection (Fig. 1a and Supplementary 1). Pathway Analysis of upregulated genes showed AGE-RAGE and p5**3**  Supplementary Information 3
Genes (5): DOLPP1 JMJD4 LRRC40 PPP1R27 ZNF3

Column: 41598_2023_30892_MOESM3_ESM.xlsx-GSE48350-Unnamed_1336
Caption: infection (Fig. 1a and Supplementary 1). Pathway Analysis of upregulated genes showed AGE-RAGE and p5**3**  Supplementary Information 3
Genes (6): HIRA METTL2B MRPL44 NFKBIL1 POLR3F ZFR2

Column: 41598_2023_30892_MOESM3_ESM.xlsx-GSE48350-Unnamed_1337
Caption: infection (Fig. 1a and Supplementary 1). Pathway Analysis of upregulated genes showed AGE-RAGE and p5**3**  Supplementary Information 3
Genes (6): BROX CUL5 POLR1F POLR3H PSMA5 XRCC5

Column: 41598_2023_30892_MOESM3_ESM.xlsx-GSE48350-Unnamed_1338
Caption: infection (Fig. 1a and Supplementary 1). Pathway Analysis of upregulated genes showed AGE-RAGE and p5**3**  Supplementary Information 3
Genes (6): CMC2 FECH GPBP1L1 MZT2A SNRNP48 SURF4

Column: 41598_2023_30892_MOESM3_ESM.xlsx-GSE48350-Unnamed_1339
Caption: infection (Fig. 1a and Supplementary 1). Pathway Analysis of upregulated genes showed AGE-RAGE and p5**3**  Supplementary Information 3
Genes (6): CCDC66 GLO1 MBLAC1 METTL9 MRPS18C XRCC3

Column: 41598_2023_30892_MOESM3_ESM.xlsx-GSE48350-Unnamed_1340
Caption: infection (Fig. 1a and Supplementary 1). Pathway Analysis of upregulated genes showed AGE-RAGE and p5**3**  Supplementary Information 3
Genes (6): COX7A2L CUL2 POLR3K PSMA3 RAB11A RASSF8

Column: 41598_2023_30892_MOESM3_ESM.xlsx-GSE48350-Unnamed_1341
Caption: infection (Fig. 1a and Supplementary 1). Pathway Analysis of upregulated genes showed AGE-RAGE and p5**3**  Supplementary Information 3
Genes (6): KBTBD4 KLC1 MBLAC2 PAICS TNRC6B XRN1

Column: 41598_2023_30892_MOESM3_ESM.xlsx-GSE48350-Unnamed_1342
Caption: infection (Fig. 1a and Supplementary 1). Pathway Analysis of upregulated genes showed AGE-RAGE and p5**3**  Supplementary Information 3
Genes (5): ANLN ISCA2 KBTBD2 PDE12 PIGL

Column: 41598_2023_30892_MOESM3_ESM.xlsx-GSE48350-Unnamed_1343
Caption: infection (Fig. 1a and Supplementary 1). Pathway Analysis of upregulated genes showed AGE-RAGE and p5**3**  Supplementary Information 3
Genes (6): ARMC10 BAG4 GRWD1 KDM1A PANK2 TMF1

Column: 41598_2023_30892_MOESM3_ESM.xlsx-GSE48350-Unnamed_1344
Caption: infection (Fig. 1a and Supplementary 1). Pathway Analysis of upregulated genes showed AGE-RAGE and p5**3**  Supplementary Information 3
Genes (6): GUF1 HMBOX1 HTT ISCA1 MRFAP1 WNK1

Column: 41598_2023_30892_MOESM3_ESM.xlsx-GSE48350-Unnamed_1345
Caption: infection (Fig. 1a and Supplementary 1). Pathway Analysis of upregulated genes showed AGE-RAGE and p5**3**  Supplementary Information 3
Genes (5): BTBD1 MRPL57 PANK3 VDAC3 WNK2

Column: 41598_2023_30892_MOESM3_ESM.xlsx-GSE48350-Unnamed_1346
Caption: infection (Fig. 1a and Supplementary 1). Pathway Analysis of upregulated genes showed AGE-RAGE and p5**3**  Supplementary Information 3
Genes (6): AURKAIP1 CISD2 CWC27 NACC1 PSMA7 PTPRS

Column: 41598_2023_30892_MOESM3_ESM.xlsx-GSE48350-Unnamed_1347
Caption: infection (Fig. 1a and Supplementary 1). Pathway Analysis of upregulated genes showed AGE-RAGE and p5**3**  Supplementary Information 3
Genes (6): BRCA1 BTBD2 CBLB CUTA MRPL55 TATDN3

Column: 41598_2023_30892_MOESM3_ESM.xlsx-GSE48350-Unnamed_1348
Caption: infection (Fig. 1a and Supplementary 1). Pathway Analysis of upregulated genes showed AGE-RAGE and p5**3**  Supplementary Information 3
Genes (6): ESD FLAD1 KIF17 TATDN1 TMEM69 ZNF875

Column: 41598_2023_30892_MOESM3_ESM.xlsx-GSE48350-Unnamed_1349
Caption: infection (Fig. 1a and Supplementary 1). Pathway Analysis of upregulated genes showed AGE-RAGE and p5**3**  Supplementary Information 3
Genes (6): ABL1 CERT1 GGA3 KIF15 PPP2R1A UQCC5

Column: 41598_2023_30892_MOESM3_ESM.xlsx-GSE48350-Unnamed_1350
Caption: infection (Fig. 1a and Supplementary 1). Pathway Analysis of upregulated genes showed AGE-RAGE and p5**3**  Supplementary Information 3
Genes (6): CTSH FAM162A KAT7 PSMB2 SAFB2 TMTC3

Column: 41598_2023_30892_MOESM3_ESM.xlsx-GSE48350-Unnamed_1351
Caption: infection (Fig. 1a and Supplementary 1). Pathway Analysis of upregulated genes showed AGE-RAGE and p5**3**  Supplementary Information 3
Genes (6): AKR1A1 CWC22 PSMB3 SEPHS2 TRMT2A ZNF544

Column: 41598_2023_30892_MOESM3_ESM.xlsx-GSE48350-Unnamed_1352
Caption: infection (Fig. 1a and Supplementary 1). Pathway Analysis of upregulated genes showed AGE-RAGE and p5**3**  Supplementary Information 3
Genes (6): ANO6 DGUOK DMAC2 MPDU1 TMEM68 TRAPPC12

Column: 41598_2023_30892_MOESM3_ESM.xlsx-GSE48350-Unnamed_1353
Caption: infection (Fig. 1a and Supplementary 1). Pathway Analysis of upregulated genes showed AGE-RAGE and p5**3**  Supplementary Information 3
Genes (6): CLPTM1 CTTN H3C7 TBC1D10A TOR1A TRAPPC2L

Column: 41598_2023_30892_MOESM3_ESM.xlsx-GSE48350-Unnamed_1354
Caption: infection (Fig. 1a and Supplementary 1). Pathway Analysis of upregulated genes showed AGE-RAGE and p5**3**  Supplementary Information 3
Genes (6): CD47 CEP350 MAP4 NCDN PRPF4 TBC1D10B

Column: 41598_2023_30892_MOESM3_ESM.xlsx-GSE48350-Unnamed_1355
Caption: infection (Fig. 1a and Supplementary 1). Pathway Analysis of upregulated genes showed AGE-RAGE and p5**3**  Supplementary Information 3
Genes (6): AP1AR CHMP4A GLMN LNP1 NUS1 SRSF11

Column: 41598_2023_30892_MOESM3_ESM.xlsx-GSE48350-Unnamed_1356
Caption: infection (Fig. 1a and Supplementary 1). Pathway Analysis of upregulated genes showed AGE-RAGE and p5**3**  Supplementary Information 3
Genes (6): DTNA FAM161B NKTR RITA1 STX18 SUCLG1

Column: 41598_2023_30892_MOESM3_ESM.xlsx-GSE48350-Unnamed_1357
Caption: infection (Fig. 1a and Supplementary 1). Pathway Analysis of upregulated genes showed AGE-RAGE and p5**3**  Supplementary Information 3
Genes (6): BTBD7 DERL1 SLC33A1 TLN1 TRMT10C XPR1

Column: 41598_2023_30892_MOESM3_ESM.xlsx-GSE48350-Unnamed_1359
Caption: infection (Fig. 1a and Supplementary 1). Pathway Analysis of upregulated genes showed AGE-RAGE and p5**3**  Supplementary Information 3
Genes (6): BPTF CNOT4 DCUN1D4 HSPBAP1 LRRC28 STX10

Column: 41598_2023_30892_MOESM3_ESM.xlsx-GSE48350-Unnamed_1360
Caption: infection (Fig. 1a and Supplementary 1). Pathway Analysis of upregulated genes showed AGE-RAGE and p5**3**  Supplementary Information 3
Genes (5): EXOSC5 HNRNPLL KLHDC4 NSFL1C TMCO1
